Source: Rummagene, which extracts columns of genes from supplementary tables. Genes are given as human symbols even where the study used another organism, and not in the table's order.

Genes (9): C4A C2 C9 C3 C7 C6 C12orf57 PLAC8 SUPT20H
Column: 41598_2018_27264_MOESM1_ESM.docx-3-Construct_name
Caption: **I**  Supplementary information

Paper: PMC5997667
